Paper: PMC9343179
Gene lists read by software from the paper's tables and supplementary files (Rummagene). Names were converted to human gene symbols, whatever the organism studied; row order is not kept.

Column: ccid-15-1447.nxml--ID
Caption: that may play important roles in the onset and recurrence of psoriasis (Figure 1C, **Table 3**)  Details of Core Genes in PPI NetworkCCNB2CDC20MAD2L1ZWINTSPC25CCNB1
Genes (6): CCNB1, MAD2L1, ZWINT, CDC20, SPC25, CCNB2
